Paper: PMC9297774
Gene lists read by software from the paper's tables and supplementary files (Rummagene). Names were converted to human gene symbols, whatever the organism studied; row order is not kept.

Column: MOL2-16-2632-s001.xlsx-S1-Table_S1_Gene_list_for_prognostic_signatures_and_associated_probes_probsets_representing_by_Rosetta_Merk_and_Affymetrix_U133-A_B_microarrays; MOL2-16-2632-s001.xlsx-S1-Unnamed_3; MOL2-16-2632-s001.xlsx-S2-Unnamed_1
Caption: representative be unique probe sets on Affymetrix U133 A&B and Rosetta microarray platforms (Table **S1**)  Table S1. Gene list for prognostic signatures and associated probes/probsets represented by Rosetta (Merk) and Affymetrix U133‐A & B microarrays. Table S2. Results of 1D DDg survival prediction (DFS and DMFS) for Rosetta and Metadata sets. Table S3. 1D‐DDg by ABI1 expression level suggests significant metastasis events enrichment in a high‐risk group (DMFS time). Table S4. Survival significant prognostic genes encoding WAVE complex and NDEL gene are correlated with expression of ABI1. METABRIC breast cancer Dataset (n = 1904). Table S5. Significance of association between the survival stratification grouping (by DMFS) and metastatic events (A, B) and our estimations of the probability of metastasis risk events (C,D). Table S6. Abi1‐based signature predicts distant metastatic events more accurately than commonly used clinical factors. Cox univariate and multivariate hazards proportional models analysis compares the ABI1‐based 7‐gene metastasis risk classifier (low, moderate, high risks by SVWg), ESR status (ER(+), ER(‐)), and lymph node status (LN(+), LN(‐)) to predict metastatic events in the Rosetta cohort. Table S7. Basal‐like vs. luminal cell type markers in primary breast tumors of Abi1 KO mice. Table S8. Mouse breast pathology Ki67 and grading data. Table S9. Data and statistical analysis of pulmonary node metastases size characteristics. Table S10. Primary tumor size kinetic data  Click here for additional data file
Genes (7): CYFIP1, ABI1, NDEL1, RAC1, BRK1, WASF3, CYFIP2

Column: MOL2-16-2632-s001.xlsx-S4-Table_S4_Survival_significant_prognostic_genes_encoding_WAVE_complex_and_NDEL_gene_are_correlated_with_expression_of_ABI1_METABRIC_breast_cancer_Dataset_n_1904
Genes (6): WASF3, CYFIP2, NDEL1, BRK1, RAC1, CYFIP1
